Paper: PMC12350605
Source: Rummagene, which extracts columns of genes from supplementary tables. Genes are given as human symbols even where the study used another organism, and not in the table's order.

Column: 41698_2025_1074_MOESM1_ESM.pdf-3-Gene
Genes (8): ATM, BARD1, BRCA1, BRCA2, CHEK2, PALB2, RAD51C, STK11

Column: 41698_2025_1074_MOESM1_ESM.pdf-4-Gene
Genes (13): ATM, BRCA1, BRCA2, BRIP1, MLH1, MRE11, MSH2, PALB2, PMS1, PMS2, PTEN, STK11, TP53

Column: 41698_2025_1074_MOESM1_ESM.pdf-5-BRCA2
Genes (9): BARD1, BRCA1, BRCA2, CDH1, CHEK2, PMS2, PTEN, RAD51C, TP53

Column: 41698_2025_1074_MOESM1_ESM.pdf-6-TP53
Genes (9): ATM, BRCA1, BRCA2, MLH1, NBN, PMS1, PTEN, RAD51C, TP53

Column: 41698_2025_1074_MOESM1_ESM.pdf-7-TP53
Genes (11): ATM, BRCA1, BRCA2, CHEK2, MLH1, MRE11, PALB2, PMS2, PTEN, STK11, TP53

Column: 41698_2025_1074_MOESM1_ESM.pdf-8-Unnamed_0
Genes (22): ATM, BARD1, BRCA1, BRCA2, BRIP1, CDH1, CHEK2, HR, MLH1, MRE11, MSH2, MSH6, MUTYH, NBN, PALB2, PMS1, PMS2, PTEN, RAD50, RAD51C, STK11, TP53
